Gene lists read by software from the paper's tables and supplementary files (Rummagene). Names were converted to human gene symbols, whatever the organism studied; row order is not kept.

Genes (8): AHSG, AMBP, C9, CFHR2, F2, F9, MBL2, SPP2
Column: 41598_2020_Article_63727.nxml--Liver_Gene
Caption: included adipose, brain, heart, intestine, kidney, liver, lung, muscle, stomach and trachea biomarkers. AMBP, F**2**  Eight liver genes used in the 46-plex TruSeq targeted RNA custom oligonucleotide pool assay. AMBP, F2, SPP2, CFHR2, F9, MBL2, AHSG, and C9 were the eight liver gene biomarkers choses for the studyAMBPF2SPP2CFHR2F9MBL2AHSGC9

Paper: PMC7170907
